Paper: PMC6567906
Gene lists read by software from the paper's tables and supplementary files (Rummagene). Names were converted to human gene symbols, whatever the organism studied; row order is not kept.

Column: 13075_2019_1929_MOESM1_ESM.docx-4-Unnamed_0
Caption: Gene expression of 30 interferon-stimulated genes and 3 housekeeping genes (HPRT**1**)  Supplementary methods (DOCX 1004 kb)
Genes (6): CGAS, RIGI, STING1, TLR3, TLR7, TLR9
